Paper: PMC6879806 (part 1 of 3)
Source: Rummagene, which extracts columns of genes from supplementary tables. Genes are given as human symbols even where the study used another organism, and not in the table's order.

Column: NIHMS1527720-supplement-Sup_Table_4.xlsx-ER_Overlap-Gene
Caption: Beyond the virally encoded polyprotein we identified **4**
Genes (419): A1CF, ABCG1, ACER1, ACER3, ACSL1, ACSL3, ACSL4, ACSL5, AGR2, AGR3, AHSA1, AIMP1, ALG1, ALG11, ALG12, ALG13, ALG14, ALG3, ALG5, ALG6, ALG8, ALG9, AMFR, ANO5, ANO7, APEX1, APH1A, ARSI, ARV1, ASPH, ASPNAT, ATF6B, ATG9A, ATP7A, AUP1, AZIN2, BACE1, BACE2, BCL2, BECN1, BFAR, BOK, BRSK2, CALR, CALU, CANT1, CASP4, CDIPT, CDS1, CEMIP, CEPT1, CERKL, CERS2, CERS4, CERS6, CFTR, CHODL, CHP1, CIDEC, CISD2, CKAP4, CLCN4, CLGN, CLN6, CNBP, CNIH1, CNIH2, CNIH4, CNPY3, COPZ2, CPEB4, CPT1C, CREB3, DAD1, DDHD2, DEGS1, DERL1, DERL2, DGAT1, DGAT2, DHCR7, DHDDS, DISP3, DLG1, DMPK, DPM1, DPM3, EBP, EBPL, EDEM1, EDEM2, EDEM3, EGFR, EI24, EOGT, EPM2A, ERAP1, ERMP1, ERN1, ERO1A, ERO1B, ERP27, ERP29, ERP44, ESYT1, ESYT2, ESYT3, EVA1A, EXT1, EXT2, EXTL1, EXTL2, EXTL3, FA2H, FADS2, FADS3, FAF2, FCRLB, FGD5, FGFR3, FGFR4, FITM2, FKBP2, FKBP7, FKBP9, FKRP, FLRT2, FLT3, FMO1, FMO2, FMO3, FMO4, G6PC3, GANAB, GBA2, GBF1, GET1, GHDC, GIGYF2, GPAA1, GPAT3, GPAT4, GPR37, GPSM1, GRIA1, GRIA2, GRIP1, HACD1, HACD2, HACD3, HACD4, HACE1, HAP1, HAX1, HHAT, HM13, HMGB1, HMOX1, HMOX2, HPS6, HYOU1, ICMT, ILDR2, IRAG2, ITPR1, ITPR2, ITPR3, JAGN1, JPH1, JPH2, JPH3, KCNA2, KCNK2, KCNQ1, KDSR, KSR1, KTN1, LCTL, LDAH, LITAF, LMAN1, LMAN2, LMF1, LMF2, LPIN1, LPIN2, LRAT, LRBA, LRIT3, LRP5, LRP6, LRRK2, LSG1, MAGT1, MCFD2, MESD, MEST, MGST1, MGST2, MGST3, MIA3, MLC1, MLEC, MMGT1, MOGS, MOXD1, MPPE1, MRAP, MRAP2, MSMO1, MSRB3, MTOR, MX1, MYDGF, NAT8, NBAS, NCEH1, NCK1, NCK2, NCLN, NLRP3, NOMO2, NOX4, NPC2, NSDHL, NUCB2, OST4, OSTC, OTOF, P3H1, P3H2, P3H3, P4HA1, P4HA2, P4HA3, P4HTM, PACS2, PANX1, PCSK6, PCSK9, PDCD6, PDE9A, PDIA3, PDIA4, PDIA5, PDIA6, PDZD2, PEF1, PEMT, PEX16, PGAP1, PGAP2, PGAP3, PI4KB, PIGA, PIGB, PIGF, PIGG, PIGL, PIGN, PIGO, PIGT, PIGU, PIGV, PIGX, PIGZ, PJA2, PKD2, PLCD4, PLD1, PLD3, PLIN1, PLOD1, PLOD2, PLOD3, PLPP7, PML, POMP, POMT1, POMT2, PORCN, PPIB, PREB, PRKN, PROC, PROM1, PSMF1, PSMG1, PTGIS, RAB10, RAB1A, RAB21, RAB2A, RAB2B, RAB6B, RAB9A, RCN1, RCN2, RCN3, RDH11, REEP1, REEP3, REEP4, REEP5, REEP6, RHEB, RIC3, RINT1, RNF26, RNF43, RNF5, RPN1, RPN2, RRBP1, RTN1, RTN3, RTN4, RYR3, SAMD8, SAR1A, SAR1B, SARAF, SC5D, SCAP, SCD5, SCFD1, SCYL1, SEC13, SEC62, SEC63, SERP1, SERP2, SET, SGK1, SGPL1, SGPP1, SGPP2, SIL1, SOAT1, SOAT2, SPAST, SPCS1, SPCS2, SPCS3, SPPL3, SRP72, SRPK1, SRPRA, SRPRB, STAU1, STAU2, STIM1, STIM2, STS, STT3A, STT3B, STX17, STX18, STX5, SUCO, SULF1, SULF2, SUMF1, SUMF2, SURF4, SVIP, SYNE3, SYVN1, TECR, TECRL, TFG, TLR3, TMC6, TMCC1, TMCC2, TMCO1, TMED1, TMED2, TMED3, TMED4, TMED5, TMED9, TMTC3, TMX1, TMX3, TOR1A, TOR1B, TOR2A, TOR3A, TPTE2, TRAM1, TRPM4, TRPM8, TUSC3, UBAC2, UBXN4, UBXN8, UCHL1, UFL1, UFSP2, USE1, UVRAG, VAC14, VAMP7, VAPA, VAPB, VMA21, VMP1, VRK2, WFS1, WHAMM, WLS, XBP1, XYLT1, XYLT2, YIF1A, YIPF5, YIPF7, ZW10

Column: NIHMS1527720-supplement-Sup_Table_9.xlsx-Reported_flavivirus_host_genes-Marceau_et_al_2016_DENV-2_CRISPR_screen
Caption: in our genetic screens using all serotypes of DENV and multiple strains of ZIKV (**Supplementary Table 9**)
Genes (30): ASCC2, ASCC3, CILP, DAG1, DDOST, EMC1, EMC2, EMC3, EMC4, EMC6, EMC7, HSPA13, LEPROT, LYSMD3, MAGT1, MMGT1, NRSN1, OST4, OSTC, RPN2, SAMD8, SEC61A1, SKIC3, SSR1, SSR2, SSR3, STT3A, STT3B, TSEN15, TTC7A

Column: NIHMS1527720-supplement-Sup_Table_9.xlsx-Reported_flavivirus_host_genes-Zhang_et_al_2016_WNV_CRISPR_screen
Caption: in our genetic screens using all serotypes of DENV and multiple strains of ZIKV (**Supplementary Table 9**)
Genes (12): EMC4, EMC6, HSPA13, OST4, OSTC, SEC61B, SEC63, SEL1L, SERP1, SPCS1, SPCS3, STT3A

Column: NIHMS1527720-supplement-Sup_Table_9.xlsx-Reported_flavivirus_host_genes-Savidis_et_al_2016_ZIKV_CRISPR_screen
Caption: in our genetic screens using all serotypes of DENV and multiple strains of ZIKV (**Supplementary Table 9**)
Genes (46): ARHGEF6, ATP6AP2, AXL, CEMIP2, CT47A4, DENND11, DPM1, EMC1, EMC2, EMC3, EMC4, EMC6, EMC7, EXT1, EXTL3, GLP2R, HDLBP, IFRD2, KRTAP20-2, MMGT1, NIPAL2, OR4K13, PLAAT3, RAB5C, RABEP1, RABGEF1, RAI14, RBSN, SAA2, SIPA1L3, SLCO4C1, SND1, SPATA31C2, SSR2, SSR3, STARD10, STMN4, STT3A, TOGARAM1, TRAM1, TRIM16, TSNAX, TSPY2, TSPY4, VPS45, WDR7

Column: NIHMS1527720-supplement-Sup_Table_9.xlsx-Reported_flavivirus_host_genes-Lin_et_al_2017_DENV-2_CRISPR_screen
Caption: in our genetic screens using all serotypes of DENV and multiple strains of ZIKV (**Supplementary Table 9**)
Genes (6): MAGT1, OST4, OSTC, RPN2, STT3A, STT3B

Column: NIHMS1527720-supplement-Sup_Table_9.xlsx-Reported_flavivirus_host_genes-Ooi_et_al_this_manuscript_Pan_DENV_seroptypes_CRISPR_screen; NIHMS1527720-supplement-Sup_Table_6.xlsx-Top50_DENV_hits_comparisons-Gene; NIHMS1527720-supplement-Sup_Table_6.xlsx-DENV-2_vs_pan-DENV_Screens-CRISPR_Pan-DENV_serotypes_screens_this_study; NIHMS1527720-supplement-Sup_Table_6.xlsx-Pan-DENV_vs_ZIKV_screens-CRISPR_Pan-DENV_serotypes_screens_this_study
Caption: in our genetic screens using all serotypes of DENV and multiple strains of ZIKV (**Supplementary Table 9**)
Genes (50): APOB, ASCC2, ASCC3, B4GALT1, C12orf56, CACNA1G, CPA6, DERL2, EMC1, EMC2, EMC3, EMC4, EMC6, EMC7, EMC8, GIPC3, HDLBP, HM13, HSPA13, KAT6B, KLRC4, LPIN2, MAGT1, MINDY3, MMGT1, OST4, OSTC, PRKCSH, PRKRA, PROSER1, RAB38, RAB5A, RPN2, RRBP1, SND1, SPCS2, SPCS3, SSR1, SSR2, SSR3, SSR4, STT3A, STT3B, TAX1BP3, TIRAP, TMEM41B, TRAM1, TSLIG3A, TXNDC5, UBE2J1

Column: NIHMS1527720-supplement-Sup_Table_9.xlsx-Reported_flavivirus_host_genes-Ooi_et_al_this_manuscript_ZIKV_haploid_genetic_screen; NIHMS1527720-supplement-Sup_Table_6.xlsx-Top50_ZIKV_hits_comparisons-Gene; NIHMS1527720-supplement-Sup_Table_6.xlsx-Pan-DENV_vs_ZIKV_screens-ZIKV_Haploid_screens_merged_this_study
Caption: in our genetic screens using all serotypes of DENV and multiple strains of ZIKV (**Supplementary Table 9**)
Genes (48): ARID1A, ASCC2, ASCC3, ATP2C1, B3GALT6, B3GAT3, B4GALT7, CCDC142, COG1, COG2, COG3, COG4, COG8, DNAJC14, DPH6, DPM3, EMC1, EMC2, EMC3, EMC4, EMC6, EMC8, EXT1, EXT2, EXTL3, JUNB, LRRC8B, MKX, MMGT1, MPDU1, OMG, OSTC, RPS25, SH3BP2, SLC35B2, SPCS1, SSR2, SSR3, STT3A, TIGD5, TMEM41B, TPT1, TTC4, UXS1, VMP1, XYLT2, YDJC, ZNF263

Column: NIHMS1527720-supplement-Sup_Table_9.xlsx-vs_Marceau_et_al_DENV2_screen-Host_genes
Caption: in our genetic screens using all serotypes of DENV and multiple strains of ZIKV (**Supplementary Table 9**)
Genes (95): APOB, ARID1A, ASCC2, ASCC3, ATP2C1, B3GALT6, B3GAT3, B4GALT1, B4GALT7, C12orf56, CACNA1G, CCDC142, CILP, COG1, COG2, COG3, COG4, COG8, CPA6, DAG1, DDOST, DERL2, DNAJC14, DPH6, DPM3, EMC1, EMC2, EMC3, EMC4, EMC6, EMC7, EMC8, EXT1, EXT2, EXTL3, GIPC3, HDLBP, HM13, HSPA13, JUNB, KAT6B, KLRC4, LEPROT, LPIN2, LRRC8B, LYSMD3, MAGT1, MINDY3, MKX, MMGT1, MPDU1, NRSN1, OMG, OST4, OSTC, PRKCSH, PRKRA, PROSER1, RAB38, RAB5A, RPN2, RPS25, RRBP1, SAMD8, SEC61A1, SH3BP2, SKIC3, SLC35B2, SND1, SPCS1, SPCS2, SPCS3, SSR1, SSR2, SSR3, SSR4, STT3A, STT3B, TAX1BP3, TIGD5, TIRAP, TMEM41B, TPT1, TRAM1, TSEN15, TSLIG3A, TTC4, TTC7A, TXNDC5, UBE2J1, UXS1, VMP1, XYLT2, YDJC, ZNF263

Column: NIHMS1527720-supplement-Sup_Table_9.xlsx-vs_Zhang_et_al_WNV_screen-Host_genes
Caption: in our genetic screens using all serotypes of DENV and multiple strains of ZIKV (**Supplementary Table 9**)
Genes (88): APOB, ARID1A, ASCC2, ASCC3, ATP2C1, B3GALT6, B3GAT3, B4GALT1, B4GALT7, C12orf56, CACNA1G, CCDC142, COG1, COG2, COG3, COG4, COG8, CPA6, DERL2, DNAJC14, DPH6, DPM3, EMC1, EMC2, EMC3, EMC4, EMC6, EMC7, EMC8, EXT1, EXT2, EXTL3, GIPC3, HDLBP, HM13, HSPA13, JUNB, KAT6B, KLRC4, LPIN2, LRRC8B, MAGT1, MINDY3, MKX, MMGT1, MPDU1, OMG, OST4, OSTC, PRKCSH, PRKRA, PROSER1, RAB38, RAB5A, RPN2, RPS25, RRBP1, SEC61B, SEC63, SEL1L, SERP1, SH3BP2, SLC35B2, SND1, SPCS1, SPCS2, SPCS3, SSR1, SSR2, SSR3, SSR4, STT3A, STT3B, TAX1BP3, TIGD5, TIRAP, TMEM41B, TPT1, TRAM1, TSLIG3A, TTC4, TXNDC5, UBE2J1, UXS1, VMP1, XYLT2, YDJC, ZNF263

Column: NIHMS1527720-supplement-Sup_Table_9.xlsx-vs_Savidis_et_al_ZIKV_screen-Host_genes
Caption: in our genetic screens using all serotypes of DENV and multiple strains of ZIKV (**Supplementary Table 9**)
Genes (115): APOB, ARHGEF6, ARID1A, ASCC2, ASCC3, ATP2C1, ATP6AP2, AXL, B3GALT6, B3GAT3, B4GALT1, B4GALT7, C12orf56, CACNA1G, CCDC142, CEMIP2, COG1, COG2, COG3, COG4, COG8, CPA6, CT47A4, DENND11, DERL2, DNAJC14, DPH6, DPM1, DPM3, EMC1, EMC2, EMC3, EMC4, EMC6, EMC7, EMC8, EXT1, EXT2, EXTL3, GIPC3, GLP2R, HDLBP, HM13, HSPA13, IFRD2, JUNB, KAT6B, KLRC4, KRTAP20-2, LPIN2, LRRC8B, MAGT1, MINDY3, MKX, MMGT1, MPDU1, NIPAL2, OMG, OR4K13, OST4, OSTC, PLAAT3, PRKCSH, PRKRA, PROSER1, RAB38, RAB5A, RAB5C, RABEP1, RABGEF1, RAI14, RBSN, RPN2, RPS25, RRBP1, SAA2, SH3BP2, SIPA1L3, SLC35B2, SLCO4C1, SND1, SPATA31C2, SPCS1, SPCS2, SPCS3, SSR1, SSR2, SSR3, SSR4, STARD10, STMN4, STT3A, STT3B, TAX1BP3, TIGD5, TIRAP, TMEM41B, TOGARAM1, TPT1, TRAM1, TRIM16, TSLIG3A, TSNAX, TSPY2, TSPY4, TTC4, TXNDC5, UBE2J1, UXS1, VMP1, VPS45, WDR7, XYLT2, YDJC, ZNF263

Column: NIHMS1527720-supplement-Sup_Table_9.xlsx-vs_Lin_et_al_DENV2_screen-Host_genes
Caption: in our genetic screens using all serotypes of DENV and multiple strains of ZIKV (**Supplementary Table 9**)
Genes (84): APOB, ARID1A, ASCC2, ASCC3, ATP2C1, B3GALT6, B3GAT3, B4GALT1, B4GALT7, C12orf56, CACNA1G, CCDC142, COG1, COG2, COG3, COG4, COG8, CPA6, DERL2, DNAJC14, DPH6, DPM3, EMC1, EMC2, EMC3, EMC4, EMC6, EMC7, EMC8, EXT1, EXT2, EXTL3, GIPC3, HDLBP, HM13, HSPA13, JUNB, KAT6B, KLRC4, LPIN2, LRRC8B, MAGT1, MINDY3, MKX, MMGT1, MPDU1, OMG, OST4, OSTC, PRKCSH, PRKRA, PROSER1, RAB38, RAB5A, RPN2, RPS25, RRBP1, SH3BP2, SLC35B2, SND1, SPCS1, SPCS2, SPCS3, SSR1, SSR2, SSR3, SSR4, STT3A, STT3B, TAX1BP3, TIGD5, TIRAP, TMEM41B, TPT1, TRAM1, TSLIG3A, TTC4, TXNDC5, UBE2J1, UXS1, VMP1, XYLT2, YDJC, ZNF263

Column: NIHMS1527720-supplement-Sup_Table_2.xlsx-ChIRP-MS_All-Protein_ID
Caption: 0.01, SAINT score >0.99 and enrichment >2 fold over the NI ChIRP-MS, Fig. 1e, **Supplementary Table 2**
Genes (1607): A1CF, AARS1, AARS2, AASS, ABAT, ABCE1, ABCF1, ABCF2, ABHD10, ACAA2, ACACA, ACAD10, ACAD8, ACAD9, ACADM, ACADS, ACADSB, ACADVL, ACAT1, ACAT2, ACBD3, ACIN1, ACLY, ACO2, ACOT1, ACOT13, ACOT7, ACOT9, ACP1, ACSF2, ACSL3, ACSL4, ACSM2B, ACSS3, ACTB, ACTBL2, ACTC1, ACTN4, ACTR2, ACTR3, ADAR, ADH5, ADK, ADSL, ADSS2, AFG3L2, AGFG2, AGL, AGMAT, AGO1, AGO2, AGR2, AHCY, AHCYL2, AHNAK, AHSA1, AIFM1, AIP, AK1, AK2, AK3, AK4, AKAP13, AKAP8, AKAP8L, AKR1A1, AKR1C1, AKR7A2, ALAS1, ALDH18A1, ALDH1A1, ALDH1B1, ALDH2, ALDH4A1, ALDH5A1, ALDH6A1, ALDH7A1, ALDH9A1, ALDOA, ALDOC, ALKBH7, ALYREF, AMT, ANP32B, ANP32E, ANXA11, ANXA2, ANXA4, ANXA5, ANXA6, ANXA7, APEX1, API5, APMAP, APOB, APOE, AQR, ARCN1, ARF1, ARF4, ARF5, ARG1, ARG2, ARHGAP18, ARHGAP5, ARHGDIA, ARHGEF2, ARID1A, ARID3A, ARIH2, ARPC1B, ARPC2, ARPC3, ASCC1, ASCC2, ASCC3, ASNS, ASPH, ATAD3A, ATAD3B, ATIC, ATP13A1, ATP1A1, ATP2A2, ATP5F1A, ATP5F1B, ATP5F1C, ATP5IF1, ATP5MG, ATP5PB, ATP5PD, ATP5PF, ATP5PO, ATPAF1, ATPAF2, ATXN10, ATXN2, ATXN2L, AUH, AZGP1, BAG4, BCAP31, BCAS2, BCAT2, BCCIP, BCKDHA, BCKDHB, BCKDK, BCLAF1, BCR, BCS1L, BLVRB, BPHL, BPNT1, BUB3, BUD23, BUD31, BZW1, BZW2, C1QBP, C1orf35, C8orf33, C8orf82, CA2, CACYBP, CAD, CALD1, CALML5, CALR, CALU, CAMK2D, CAND1, CANX, CAP1, CAPG, CAPN1, CAPRIN1, CAPZA1, CAPZB, CARHSP1, CARS2, CASP14, CAT, CAVIN1, CBR1, CBR4, CBX3, CCAR1, CCAR2, CCDC30, CCDC47, CCDC51, CCDC9, CCNK, CCS, CCT2, CCT3, CCT4, CCT5, CCT6A, CCT7, CCT8, CDC37, CDC42, CDC5L, CDK1, CDK5RAP1, CELF1, CFL1, CHCHD2, CHCHD3, CHD1L, CHD4, CHERP, CHMP2B, CHTF8, CHTOP, CIRBP, CKAP4, CKAP5, CKB, CLASP2, CLIC1, CLIC4, CLK3, CLPP, CLPTM1L, CLPX, CLTC, CLUH, CLYBL, CMPK1, CNN3, CNOT1, CNOT2, COA3, COASY, COPA, COPB1, COPB2, COPE, COPG1, COQ5, COQ8A, CORO1B, CORO1C, COX4I1, COX5A, COX5B, CPNE1, CPOX, CPS1, CPSF1, CPSF2, CPSF3, CPSF6, CPSF7, CPT2, CRAT, CRKL, CRNKL1, CROCC, CRYZ, CS, CSDE1, CSE1L, CSK, CSRP1, CSTF1, CSTF2, CSTF3, CTNND1, CTPS1, CTTN, CUL3, CYB5R3, CYCS, CYFIP1, CYP27A1, DAD1, DAP3, DARS1, DARS2, DAZAP1, DBNL, DBR1, DBT, DCD, DCXR, DDB1, DDOST, DDRGK1, DDX1, DDX17, DDX18, DDX19A, DDX19B, DDX20, DDX21, DDX23, DDX39A, DDX39B, DDX3X, DDX42, DDX46, DDX47, DDX5, DDX50, DDX6, DECR1, DFFA, DGUOK, DHCR24, DHCR7, DHRS4, DHTKD1, DHX15, DHX29, DHX30, DHX36, DHX38, DHX57, DHX9, DIP2B, DIS3, DLAT, DLD, DLST, DNAJA1, DNAJA2, DNAJA3, DNAJB1, DNAJB11, DNAJC8, DNLZ, DNM1L, DNMT1, DPP3, DPYSL2, DRG1, DSC1, DSG1, DSP, DSTN, DTD1, DTYMK, DUSP9, DUT, DYNC1H1, DYNC1I2, DYNLL1, EARS2, EBP, ECH1, ECHDC1, ECHDC3, ECHS1, ECI1, ECI2, ECSIT, EDC3, EDC4, EDF1, EEF1A1, EEF1B2, EEF1D, EEF1G, EEF2, EEFSEC, EFTUD2, EIF1AY, EIF2A, EIF2S1, EIF2S2, EIF2S3, EIF3A, EIF3B, EIF3C, EIF3CL, EIF3D, EIF3E, EIF3F, EIF3G, EIF3H, EIF3I, EIF3K, EIF3L, EIF4A1, EIF4A2, EIF4A3, EIF4B, EIF4E, EIF4ENIF1, EIF4G1, EIF4G2, EIF4G3, EIF4H, EIF5, EIF5A, EIF5B, EIF6, ELAC2, ELAVL1, ELOVL1, EMC1, EMD, EMG1, EML4, ENAH, ENO1, EPRS1, ERAL1, ERGIC1, ERH, ERMP1, ERP29, ESD, ESRP2, ESYT1, ETF1, ETFA, ETFB, ETFDH, ETHE1, EWSR1, EZR, FABP1, FABP5, FADS2, FAHD1, FAHD2A, FAM120A, FAM162A, FANCD2, FANCI, FARS2, FARSA, FARSB, FASN, FASTKD2, FASTKD4, FASTKD5, FAU, FBL, FDFT1, FDPS, FDX1, FDX2, FDXR, FECH, FEN1, FH, FIP1L1, FKBP11, FKBP1A, FKBP3, FKBP4, FLAD1, FLG, FLG2, FLNA, FLNB, FMR1, FNDC3A, FNDC3B, FOXRED1, FPGS, FSCN1, FUBP1, FUBP3, FUS, FXN, FXR1, FXR2, G3BP1, G3BP2, G6PD, GAK, GALK1, GANAB, GAPDH, GART, GATB, GATC, GATD3, GATM, GCAT, GCDH, GCLM, GCN1, GCSH, GDI2, GEMIN4, GEMIN5, GFM1, GFM2, GFPT1, GGCX, GHITM, GIGYF2, GLDC, GLO1, GLRX3, GLRX5, GLS, GLUD1, GLUD2, GMPS, GNL1, GOLT1B, GOT2, GPBAR1, GPI, GPKOW, GPT2, GPX1, GRB2, GRHPR, GRPEL1, GRSF1, GRWD1, GSPT1, GSR, GSTK1, GSTO1, GSTP1, GTF2I, GTPBP1, GTPBP10, GTPBP3, GTPBP6, GUF1, GUK1, H1-4, H1-5, H2AC7, H2BC9, H3-3A, H4C1, HACD3, HADH, HADHA, HADHB, HARS2, HAT1, HBS1L, HCFC1, HDAC2, HDGF, HDHD3, HDHD5, HDLBP, HELZ, HGD, HIBADH, HIBCH, HINT1, HINT2, HM13, HMBS, HMGB1, HMGB2, HMGB3, HMGCL, HMGCS1, HMGN2, HNMT, HNRNPA0, HNRNPA1, HNRNPA2B1, HNRNPA3, HNRNPAB, HNRNPC, HNRNPD, HNRNPDL, HNRNPF, HNRNPH1, HNRNPH2, HNRNPH3, HNRNPK, HNRNPL, HNRNPLL, HNRNPM, HNRNPR, HNRNPU, HNRNPUL1, HNRNPUL2, HRNR, HSCB, HSD17B10, HSD17B11, HSD17B8, HSDL2, HSP90AA1, HSP90AB1, HSP90B1, HSPA1B, HSPA1L, HSPA4, HSPA5, HSPA6, HSPA8, HSPA9, HSPB1, HSPD1, HSPE1, HSPH1, HYOU1, IARS1, IARS2, IBA57, IDE, IDH1, IDH2, IDH3A, IDH3B, IDH3G, IDI1, IGF2BP1, IGF2BP2, IGF2BP3, IK, ILF2, ILF3, ILKAP, IMPDH2, IPO4, IPO5, IPO7, IRF2BP2, ISCA1, ISCA2, ISCU, ISOC2, ITPA, IVD, JAGN1, JUP, KARS1, KATNAL2, KERA, KHDRBS1, KHSRP, KIF13B, KIF1B, KIF1C, KIF21A, KIF2C, KIF5B, KPNA2, KPNB1, KPRP, KRT1, KRT10, KRT12, KRT13, KRT14, KRT16, KRT17, KRT18, KRT19, KRT2, KRT24, KRT3, KRT4, KRT5, KRT6A, KRT6B, KRT6C, KRT73, KRT75, KRT77, KRT78, KRT8, KRT9, KTN1, KYAT3, L2HGDH, LACTB2, LANCL1, LAP3, LARP1, LARP4, LARP4B, LARS2, LASP1, LBR, LDHA, LETM1, LGALS3, LIAS, LIG3, LIN28B, LOC102724594, LONP1, LPP, LRPPRC, LRRC47, LRRC59, LSM12, LSM14A, LSM14B, LSM2, LSM8, LTN1, LUC7L, LUC7L2, LUC7L3, LYPLA1, LYPLA2, LYPLAL1, LYRM4, LYRM7, MACROD1, MAGOH, MAGT1, MALSU1, MAP2K1, MAP4, MAPK1, MAPRE1, MARCKS, MARS2, MAT2A, MATR3, MBNL1, MCAT, MCCC1, MCCC2, MCM2, MCM3, MCM4, MCM5, MCM6, MCM7, MCRIP2, MDC1, MDH1, MDH2, MDN1, ME2, MECR, METAP1, METAP2, METTL15, MEX3A, MFAP1, MGME1, MIA3, MID1IP1, MIF, MIPEP, MKI67, MLEC, MMAB, MMS19, MMUT, MOGS, MORF4L1, MOV10, MPST, MRM3, MRPL1, MRPL11, MRPL12, MRPL19, MRPL21, MRPL23, MRPL24, MRPL28, MRPL37, MRPL38, MRPL39, MRPL40, MRPL44, MRPL46, MRPL48, MRPL54, MRPL55, MRPL9, MRPS11, MRPS18A, MRPS18B, MRPS2, MRPS22, MRPS23, MRPS25, MRPS26, MRPS27, MRPS28, MRPS31, MRPS34, MRPS35, MRPS5, MRPS6, MRPS7, MRPS9, MRRF, MSH2, MSH6, MSI1, MSI2, MSMO1, MTAP, MTDH, MTERF3, MTFMT, MTHFD1, MTHFD1L, MTHFD2, MTIF2, MTO1, MTPAP, MTREX, MTTP, MYH10, MYH14, MYH9, NAA15, NACA, NADK2, NAGS, NAMPT, NANS, NAP1L1, NAP1L4, NAPA, NARS1, NARS2, NASP, NAXE, NCBP1, NCBP3, NCOA5, NDUFA10, NDUFA12, NDUFA2, NDUFA5, NDUFA6, NDUFA7, NDUFAB1, NDUFAF1, NDUFAF2, NDUFAF3, NDUFAF4, NDUFAF7, NDUFB11, NDUFS1, NDUFS2, NDUFS3, NDUFS7, NDUFS8, NDUFV1, NDUFV2, NEB, NEURL4, NFS1, NFU1, NFXL1, NHERF1, NIPSNAP1, NIPSNAP2, NIT2, NLE1, NLN, NME1-NME2, NME2, NME4, NME6, NMT1, NNT, NOMO1, NONO, NOP9, NOVA1, NOVA2, NPEPPS, NPLOC4, NPM1, NQO1, NSDHL, NSFL1C, NSUN2, NSUN4, NT5DC1, NT5DC2, NT5DC3, NTPCR, NUBPL, NUCLEOLIN, NUDC, NUDT21, NUDT9, NUFIP2, NUMA1, NUP93, NXF1, OAT, OGDH, OGFR, OLA1, OSBP, OTUB1, OTUD4, OXCT1, OXNAD1, OXSM, OXSR1, P4HB, PA2G4, PABPC1, PABPC4, PABPN1, PACSIN2, PAFAH1B1, PAFAH1B3, PAICS, PAIP1, PAPOLA, PAPSS1, PARK7, PARP1, PARS2, PATL1, PAWR, PBXIP1, PC, PCBP1, PCBP2, PCCA, PCCB, PCK2, PCMT1, PCNA, PCNP, PCYT1A, PCYT2, PDAP1, PDCD6, PDCD6IP, PDE12, PDF, PDHA1, PDHB, PDHX, PDIA3, PDIA4, PDIA5, PDIA6, PDK1, PDK3, PDLIM1, PDLIM5, PDP2, PDPR, PDS5A, PDS5B, PDSS2, PDXDC1, PEBP1, PEF1, PEG10, PELO, PFAS, PFDN2, PFN1, PFN2, PGAM1, PGD, PGK1, PGM2, PGM3, PGRMC1, PHB1, PHB2, PHF3, PHGDH, PIP, PIR, PITPNB, PITRM1, PKM, PKN2, PKP1, PKP2, PLAA, PLOD1, PLOD3, PLPBP, PLRG1, PLS3, PMM2, PMPCA, PMPCB, PNN, PNP, PNPT1, POLD1, POLDIP2, POLDIP3, POLG, POLG2, POLR2A, POLR2B, POLRMT, PON2, POR, PPA1, PPA2, PPHLN1, PPIA, PPIB, PPID, PPIF, PPIL4, PPM1G, PPOX, PPP1CA, PPP1R7, PPP2R1A, PPP2R2A, PQBP1, PRDX1, PRDX2, PRDX3, PRDX4, PRDX5, PRDX6, PREB, PRKCSH, PRKDC, PRKRA, PRMT1, PRORP, PRP4K, PRPF19, PRPF31, PRPF4, PRPF40A, PRPF6, PRPF8, PRRC2A, PRRC2C, PRSS1, PRSS3, PSAT1, PSMA2, PSMA4, PSMA7, PSMC5, PSMC6, PSMD11, PSMD2, PSMD3, PSMD7, PSME3, PSPC1, PSPH, PTBP1, PTBP2, PTBP3, PTCD1, PTCD3, PTDSS1, PTGES3, PTPA, PTPN11, PUF60, PUM1, PUM2, PURA, PURB, PUS1, PUS7, PUSL1, PYCR1, PYCR2, PYGB, PYGL, PYM1, QDPR, QKI, QRSL1, QTRT2, R3HDM1, RAB10, RAB1A, RAB1B, RAB2A, RAB39A, RAB5A, RAB5C, RAB6A, RAB7A, RAB8B, RACK1, RALY, RAN, RANBP1, RARS1, RARS2, RAVER1, RBBP4, RBBP7, RBFOX2, RBM10, RBM12, RBM12B, RBM14, RBM15, RBM17, RBM22, RBM25, RBM26, RBM3, RBM39, RBM4, RBM42, RBM45, RBM47, RBM4B, RBM6, RBM8A, RBMS1, RBMX, RBPMS, RCC1, RCC1L, RCC2, RCN2, RDH11, RDX, REXO2, RFC2, RFC3, RFC4, RHOA, RNF214, RNH1, RNMT, RNPS1, RO60, RPA1, RPA2, RPL10, RPL10A, RPL11, RPL12, RPL13, RPL13A, RPL14, RPL15, RPL17, RPL18, RPL18A, RPL19, RPL21, RPL22, RPL23, RPL23A, RPL24, RPL26, RPL27, RPL27A, RPL28, RPL29, RPL3, RPL30, RPL31, RPL34, RPL35, RPL35A, RPL36A, RPL36AL, RPL37A, RPL38, RPL4, RPL5, RPL6, RPL7, RPL7A, RPL8, RPL9, RPLP0, RPN1, RPN2, RPRD1B, RPRD2, RPS10, RPS11, RPS12, RPS13, RPS14, RPS15, RPS15A, RPS16, RPS17, RPS18, RPS19, RPS2, RPS20, RPS21, RPS23, RPS24, RPS25, RPS26, RPS27, RPS27A, RPS28, RPS29, RPS3, RPS3A, RPS4X, RPS5, RPS6, RPS6KA3, RPS7, RPS8, RPS9, RPSA, RPUSD3, RRBP1, RRM1, RSRC2, RTCA, RTCB, RTN4IP1, RTRAF, RUVBL1, RUVBL2, S100A8, S100P, SACM1L, SAE1, SAFB, SAFB2, SAMD4B, SAP18, SARDH, SARNP, SARS2, SART1, SART3, SBDS, SBSN, SCAF11, SCAF8, SCFD1, SCO1, SDF2L1, SDHA, SDHAF2, SDHB, SEC22B, SEC23A, SEC23B, SEC24A, SEC24C, SEC31A, SEC61A1, SEC61B, SEC62, SEC63, SECISBP2, SELENOO, SEPTIN7, SEPTIN9, SERBP1, SERPINA12, SERPINB1, SERPINH1, SETSIP, SF1, SF3A1, SF3A2, SF3A3, SF3B1, SF3B2, SF3B3, SF3B4, SF3B6, SFPQ, SHMT2, SHROOM3, SIRT3, SIRT5, SLC25A1, SLC25A13, SLC25A15, SLC25A20, SLC25A3, SLC25A5, SLC25A6, SLC38A2, SLC39A14, SLC39A7, SLC4A1AP, SLIRP, SLTM, SMARCA1, SMARCA5, SMC1A, SMC2, SMC3, SMC4, SMCHD1, SMG1, SMG6, SMG8, SMNDC1, SMS, SMU1, SND1, SNRNP200, SNRNP40, SNRNP70, SNRPA, SNRPA1, SNRPB, SNRPB2, SNRPC, SNRPD1, SNRPD2, SNRPD3, SNRPE, SNRPF, SNRPN, SNW1, SOAT1, SOD2, SON, SORD, SPATA20, SPATS2, SPATS2L, SPCS2, SPCS3, SPEN, SPR, SPRYD4, SREK1, SRI, SRM, SRP14, SRP68, SRP72, SRP9, SRPK1, SRPRA, SRPRB, SRRM1, SRRM2, SRRT, SRSF1, SRSF10, SRSF11, SRSF2, SRSF3, SRSF5, SRSF6, SRSF7, SRSF9, SSB, SSBP1, SSR1, SSR3, SSR4, SSRP1, ST13, STAT1, STAU1, STAU2, STIP1, STMN1, STOML2, STRAP, STRBP, STT3A, STT3B, SUB1, SUCLA2, SUCLG1, SUCLG2, SUGP2, SUGT1, SUMO2, SUMO4, SUPT16H, SUPT5H, SUPT6H, SUPV3L1, SURF4, SVIL, SYMPK, SYNCRIP, TACO1, TAF15, TAGLN2, TALDO1, TARDBP, TARS1, TARS2, TASOR, TBCA, TBCB, TBCE, TBK1, TBL2, TCERG1, TCP1, TDRD3, TECR, TES, TFAM, TFB2M, TFRC, TGM2, THEM4, THNSL1, THOC2, THOC3, THRAP3, TIA1, TIAL1, TICRR, TIMM44, TIMM50, TIMMDC1, TJP2, TKT, TLN1, TMCO1, TMED10, TMED9, TMEM109, TMEM205, TMEM214, TMEM33, TMEM41B, TMEM43, TMPO, TMT1A, TMX1, TMX2, TNC, TNPO1, TNPO2, TNPO3, TNRC6A, TNRC6B, TOMM34, TOP1, TOP2A, TOP2B, TOP3B, TPI1, TPR, TPT1, TRA2A, TRA2B, TRAM1, TRAP1, TRIM25, TRIM26, TRIM28, TRIM56, TRIM71, TRIP10, TRIP12, TRMT1, TRMT10C, TRMT112, TRMT61B, TRMU, TRNT1, TRUB1, TSFM, TSLIG3A, TSLIG3B, TSN, TSNAX, TSR1, TST, TUBA1B, TUBA1C, TUBA4A, TUBB, TUBB2A, TUBB2B, TUBB3, TUBB4B, TUBB6, TUBB8, TUFM, TUT4, TUT7, TXLNA, TXN, TXN2, TXNDC17, TXNDC5, TXNL1, TXNRD1, TXNRD2, U2AF2, U2SURP, UBA1, UBA2, UBA52, UBAP2, UBAP2L, UBE2I, UBE2K, UBE2L3, UBE2M, UBE2N, UBQLN2, UBR4, UCHL1, UCHL3, UFL1, UGDH, UGGT1, UGP2, UHRF1, UNG, UPF1, UPF2, UQCC1, UQCRC1, UQCRC2, UQCRFS1, USO1, USP10, USP14, USP39, USP5, USP7, USP9X, VAPA, VARS1, VAV2, VCL, VCP, VIL1, VIM, VIRMA, VPS35, VWA8, WARS2, WBP11, WDR1, WDR33, WDR70, WDR82, WFS1, WIZ, WTAP, XAB2, XPNPEP3, XPO1, XPO5, XPOT, XRCC1, XRCC5, XRCC6, XRN1, XRN2, YARS1, YARS2, YBX1, YBX2, YBX3, YLPM1, YTHDC1, YTHDC2, YTHDF1, YTHDF2, YTHDF3, YWHAB, YWHAE, YWHAG, YWHAH, YWHAQ, YWHAZ, ZC3H11A, ZC3H13, ZC3H14, ZC3H15, ZC3H18, ZC3H4, ZC3H7A, ZC3H7B, ZC3HAV1, ZC3HAV1L, ZCCHC3, ZCCHC8, ZFPM1, ZFR, ZGPAT, ZMPSTE24, ZNF207, ZNF326, ZNF598, ZNF638, ZNF787, ZYX

Column: NIHMS1527720-supplement-Sup_Table_2.xlsx-ChIRP-MS_High_Conf-Protein_ID; NIHMS1527720-supplement-Sup_Table_3.xlsx-ER-ChIRP_Overlap-DENV_ZIKV_ChIRP_Hits
Caption: 0.01, SAINT score >0.99 and enrichment >2 fold over the NI ChIRP-MS, Fig. 1e, **Supplementary Table 2**
Genes (461): A1CF, AARS1, ABCE1, ABCF1, ACAT2, ACIN1, ACLY, ACSL3, ACSL4, ADAR, AGL, AGO2, AHCY, AHNAK, AKAP8, AKAP8L, ALYREF, ANXA4, ANXA6, API5, APOB, AQR, ARHGAP5, ASCC3, ATIC, ATP1A1, ATXN2, ATXN2L, BCLAF1, CAND1, CANX, CAPRIN1, CCAR1, CCAR2, CCT7, CDC5L, CDK1, CELF1, CHD4, CHTOP, CKAP4, CKAP5, CLIC1, CNOT1, COPA, COPB1, COPB2, COPG1, CPNE1, CPSF1, CPSF2, CPSF6, CPSF7, CSDE1, CSE1L, CSTF3, CTPS1, CTTN, DAZAP1, DDOST, DDX1, DDX17, DDX19A, DDX20, DDX21, DDX23, DDX39B, DDX3X, DDX42, DDX46, DDX5, DDX6, DHCR24, DHCR7, DHX15, DHX29, DHX36, DHX57, DHX9, DIS3, DRG1, DYNC1H1, EDC4, EEF1A1, EEF1D, EEF1G, EEF2, EFTUD2, EIF2S1, EIF3A, EIF3B, EIF3C, EIF3CL, EIF3D, EIF3F, EIF3G, EIF3L, EIF4A1, EIF4A3, EIF4B, EIF4G1, EIF4G2, EIF4H, EIF5A, EIF5B, ELAVL1, EPRS1, ESYT1, ETF1, EWSR1, EZR, FADS2, FAM120A, FEN1, FIP1L1, FKBP11, FLNA, FMR1, FNDC3A, FNDC3B, FSCN1, FUBP1, FUBP3, FUS, FXR1, FXR2, G3BP1, G3BP2, GANAB, GCN1, GDI2, GEMIN5, GIGYF2, GPI, GSPT1, GSTP1, GTF2I, HACD3, HDGF, HDLBP, HELZ, HMGB1, HNRNPA0, HNRNPA1, HNRNPA2B1, HNRNPA3, HNRNPAB, HNRNPC, HNRNPD, HNRNPDL, HNRNPF, HNRNPH1, HNRNPH2, HNRNPH3, HNRNPK, HNRNPL, HNRNPM, HNRNPR, HNRNPU, HNRNPUL1, HNRNPUL2, HSPA1B, HSPA4, HSPA5, HSPH1, IDH1, IGF2BP1, IGF2BP2, IGF2BP3, ILF2, ILF3, IPO5, KHDRBS1, KHSRP, KIF1C, KIF5B, KPNA2, KPNB1, KRT6A, KTN1, LARP1, LARP4, LARP4B, LDHA, LIG3, LIN28B, LOC102724594, LRRC47, LRRC59, LSM12, LSM14A, LSM14B, LUC7L2, LUC7L3, MAGT1, MAP4, MATR3, MCM2, MCM3, MCM4, MCM5, MCM6, MCM7, MDN1, MKI67, MOV10, MSH6, MTREX, MTTP, MYH10, MYH9, NAP1L1, NCOA5, NME1-NME2, NONO, NPM1, NUCLEOLIN, NUDT21, NUFIP2, NXF1, OLA1, P4HB, PA2G4, PABPC1, PABPC4, PABPN1, PARP1, PBXIP1, PCBP2, PDCD6IP, PDIA3, PDIA4, PDIA6, PDLIM5, PEG10, PFN1, PGAM1, PGD, PNN, POLDIP3, POLR2A, POLR2B, POR, PPIA, PPIB, PPIL4, PPP1CA, PRDX6, PRKDC, PRMT1, PRPF19, PRPF40A, PRPF6, PRPF8, PRRC2A, PRRC2C, PSPC1, PTBP1, PTBP3, PUF60, PUM1, PUM2, PURA, PURB, QKI, RAB1A, RAB1B, RAB7A, RACK1, RALY, RAN, RANBP1, RAVER1, RBM10, RBM12, RBM12B, RBM14, RBM15, RBM25, RBM3, RBM39, RBM4, RBM47, RBM6, RBMS1, RBMX, RDX, RNMT, RPA1, RPL10, RPL10A, RPL13, RPL15, RPL19, RPL21, RPL23A, RPL24, RPL26, RPL27, RPL3, RPL4, RPL5, RPL6, RPL7, RPL7A, RPL8, RPN1, RPN2, RPS10, RPS13, RPS14, RPS16, RPS17, RPS18, RPS19, RPS2, RPS27A, RPS3, RPS3A, RPS4X, RPS6, RPS6KA3, RPS7, RPS8, RPS9, RPSA, RRBP1, RTCB, RTRAF, RUVBL2, SAFB, SAFB2, SART1, SART3, SCFD1, SEC22B, SEC24C, SEC61A1, SEC61B, SEC63, SERBP1, SF1, SF3A1, SF3A3, SF3B1, SF3B2, SF3B3, SFPQ, SLC39A7, SLTM, SMARCA1, SMARCA5, SMC1A, SMC3, SMU1, SND1, SNRNP200, SNRNP70, SNRPA, SNRPD1, SNRPN, SON, SPATS2, SPATS2L, SRP68, SRP72, SRRM2, SRRT, SRSF1, SRSF10, SRSF2, SRSF3, SRSF6, SRSF7, SRSF9, SSB, SSR4, STAU1, STRAP, STRBP, STT3A, STT3B, SUGP2, SUPT16H, SUPT5H, SUPT6H, SURF4, SYMPK, SYNCRIP, TAF15, TARDBP, TCERG1, THRAP3, TIA1, TIAL1, TJP2, TKT, TLN1, TMEM214, TMPO, TMX2, TNPO1, TNPO2, TNPO3, TNRC6B, TOP1, TOP2A, TOP2B, TOP3B, TPR, TRA2A, TRA2B, TRAM1, TRIM25, TRIM28, TRIM56, TRIM71, TSLIG3A, TUBA1B, TUBB2A, TUBB4B, U2AF2, U2SURP, UBA1, UBAP2, UBAP2L, UBR4, UGGT1, UPF1, USP10, USP39, USP5, USP7, USP9X, VARS1, VCL, VCP, VIL1, WBP11, WDR1, WDR33, XPO1, XRCC5, XRCC6, XRN2, YBX1, YBX3, YLPM1, YTHDC1, YTHDC2, YTHDF2, YTHDF3, ZC3H11A, ZC3H14, ZC3H4, ZC3H7B, ZC3HAV1, ZCCHC3, ZFR, ZNF326, ZNF638
